Paper: PMC7457231
Gene lists read by software from the paper's tables and supplementary files (Rummagene). Names were converted to human gene symbols, whatever the organism studied; row order is not kept.

Column: v1.xml-Table_1-Type_II_Receptor
Genes (6): AMHR2 TGFBR2 ACVR2B ACTR2 ACVR2A BMPR2
